Paper: PMC10198483
Gene lists read by software from the paper's tables and supplementary files (Rummagene). Names were converted to human gene symbols, whatever the organism studied; row order is not kept.

Column: pone.0285870.s003.xlsx-241_proteins_analyzed-Protein_Symbol
Caption: **S1 Table**  A List of 241 proteins used for analysis.(XLSX)  Click here for additional data file
Genes (199): F8, CST3, SERPINA11, RNF180, PEPD, CALM1, VCL, F12, HP, PTGDS, APOC2, SERPINC1, MYO18B, CP, GAPDH, ALDH1A1, C1QB, BPGM, CFHR2, APOE, VTN, B2M, LDHA, APOA2, LGALS3BP, C4BPA, KNG1, KLKB1, ITIH2, C9, PLG, C1S, AK1, BIVM, A2M, C4B, F11, F9, KMT2C, PROC, CFH, FLNA, TGFBI, APOH, LBP, ORM1, C6, AFM, TDRD1, PON3, A1BG, SMC3, AGT, HEBP1, PSMB4, PROS1, CFHR1, CLU, FCN3, ITIH4, SERPINA5, HBE1, SERPINA7, SERPINF1, CSF1R, APOF, SELENOP, PRG4, IGLL5, F13B, ALB, HGFAC, CPN2, SERPINA12, ITGB3, INSM1, CAT, CD14, PER2, APOC3, DSP, ACOT4, C8G, HYOU1, TF, APOA4, SAA4, F10, IGFALS, FGB, CFP, APOB, PRDX2, GC, P4HB, ENO1, HSPA8, TKT, CFD, TIAM2, C8B, RAN, PRG2, VIM, SBSN, APOL1, ITIH3, C1R, EFEMP1, C4A, THBS1, SPP2, HBG1, PGLYRP2, PTPRS, RBP4, ICAM1, CFHR5, F5, PSMB3, PSMC6, PPBP, LRG1, HSP90B1, HPR, C1QC, FN1, SPTA1, ISLR, CFI, ATRN, FCGBP, APOA1, SERPING1, JCHAIN, CD5L, C2, ITGA2B, HBD, LPA, ORM2, OIT3, SERPINA3, MAN1A1, HPX, CPN1, TLN1, SERPINA6, PGLYRP1, PPIA, F2, HBA1, VWF, HBB, GSN, PF4, ATAD2, CFB, FGG, CRP, SERPINA4, AHSG, HABP2, APOC1, FGA, C7, CFHR3, ITIH1, FLOT2, HRG, C5, C8A, APOC4, SAA1, AZGP1, APCS, ISLR2, KPNA5, COMP, LCP1, SIGLEC16, F13A1, APOM, LOC102724971, PON1, AMBP, SERPINA1, SERPIND1, ALDOA, SERPINF2, LTF, RPAP3, C3, TTR, TALDO1, C1QA, LYZ, APOD, PCSK9
